Gene lists read by software from the paper's tables and supplementary files (Rummagene). Names were converted to human gene symbols, whatever the organism studied; row order is not kept.

Genes (9): DLK1 FGFRL1 HOXA2 HOXA3 MKRN3 PIERCE1 USP29 ZIC1 ZIM3
Column: 41598_2023_Article_34661.nxml--Gene_name
Caption: to DEHP was correlated with ECG abnormalities, autism, and alcohol dependence (Fig. 5, Table **4**)  Changes in DNA methylation in human placenta following exposure to DEHPHOXA3FGFRL1USP29HOXA2MKRN3ZIC1DLK1ZIM3C9orf116HYMAI

Paper: PMC10164151
